Gene lists read by software from the paper's tables and supplementary files (Rummagene). Names were converted to human gene symbols, whatever the organism studied; row order is not kept.

Genes (45): A2M, ALDOA, AQP3, AQP5, ASPH, C16orf89, C4BPA, C7, CCL19, CD79A, CTSL, CXCL17, CYB5A, DCN, ERRFI1, FOLR1, GAPDH, GDF15, HLA-DPA1, HLA-DQB1, HLA-DRB1, HLA-DRB5, IL7R, LDHA, LST1, LTB, MFAP4, MIF, MS4A7, MT2A, NAPSA, NCOR2, PIGR, PLAUR, RGS1, SCGB1A1, SCGB3A1, SCGB3A2, SFTPB, SFTPC, SFTPD, SLC22A31, SPARCL1, TPI1, VDAC2
Column: aging-16-205517-s002.pdf-0-Gene

Genes (47): ACP5, AKR1A1, ALDH2, ASAH1, ATP6V0D1, BCAM, CD37, CD3D, CD47, CD48, CD69, CD74, CIRBP, COX14, CTSH, CTSZ, CXCR4, DORIP1, EPHX1, FBP1, FCGRT, HLA-DMA, HLA-DMB, HLA-DPB1, HLA-DQA1, HLA-DRA, HMGN3, HNMT, ID2, IFT57, ISCU, KLRB1, LTA4H, MGP, NPC2, NUPR1, PEBP1, PTGDS, RNASE1, SMDT1, SSR4, TMSB4X, TSC22D3, TSTD1, VAMP8, WFDC2, WSB1
Column: aging-16-205517-s002.pdf-1-SOD3

Paper: PMC10929798
